Paper: PMC11437234
Gene lists read by software from the paper's tables and supplementary files (Rummagene). Names were converted to human gene symbols, whatever the organism studied; row order is not kept.

Column: 41598_2024_72918_MOESM2_ESM.xlsx-Table_S2-Table_S2_List_of_genes_acquired_from_the_ImmPort_and_TISIDB_databases
Genes (491): DEFB121, JUN, WNT5A, CCL8, MUC5AC, SERPIND1, CCR7, NOX5, TNFAIP3, PMP2, RELA, CXCL6, SFTPD, LTB4R, DEFB110, TPT1, HMOX1, CXCL11, ZYX, PML, IFNL2, TNFRSF10A, DEFA6, TXK, BST2, GFAP, IRF9, CLDN4, CXCL13, NDRG1, DEFB105A, ARRB1, LCN12, C8G, ABCC4, GRK2, CREB1, DEFA5, CCL18, IFIH1, DEFB107A, TAFA2, CHIT1, RNASEL, EED, S100A14, XCL2, BPIFA3, PLAU, FABP12, IFNG, IFNA1, TBK1, STAT3, DMBT1, PPBP, MAPT, RBP7, JAK1, HTN3, SPINK5, NOS1, ISG15, DEFB128, CCL23, PI15, DEFB4B, A2M, ACKR2, IRF7, APOH, PDGFRA, BPIFA1, TRIM22, CDH1, SLC22A17, MX1, IL18, PLAAT4, DUOX2, R3HDML, PLA2G2A, PTX3, HJV, BPIFB3, AHNAK, SFTPA1, MAP2K1, CD8A, SPAG11A, KLRK1, PPARG, PTGDR, TAFA4, SLPI, DEFB107B, JUND, ORM2, SFTPA2, CCL16, DEFB130B, TPM2, ALB, AZU1, TFRC, PRTN3, PTK2, NOD2, VTN, S100A1, B2M, DEFB131B, CCL24, LRP1, DEFB103B, HMGB1, CCL3L3, S100A7A, CXCR6, S100Z, FABP9, FABP7, TCHHL1, SKIC2, NEO1, IL6, SYTL1, CD81, CXCL8, MIF, IL10, VDR, FABP2, ORM1, COLEC12, PTK2B, PCSK2, ILK, S100A3, MASP1, APOBEC3F, LCN15, GNLY, ISG20L2, PCSK1, BIRC5, FCN2, AGER, S100A11, PDCD1, BPI, TAFA3, ECD, LPA, LTBP1, S100A10, TMSB4Y, MAPK8, CD40, DEFB134, S100G, DEFA3, TNF, DHX58, DEFB119, MAVS, LIMS1, CXCL5, S100A12, NFKBIZ, TNFRSF10B, DEFB124, NFKB1, CCL5, PPP4C, CACYBP, LTA, ACO1, TNFSF10, CXCL12, ACTG1, S100A5, LCNL1, IRF3, NOX1, TRAF3, TKFC, CCL20, KCNH2, TRIM27, CCL3, OBP2A, WFDC2, SERPINA3, FABP4, TNFSF11, CCL15, VEGFA, DDX17, MAPK14, FGA, LEAP2, CCL21, CCL26, PRDX1, LCN8, APOBEC3H, PLTP, CTSS, APOD, S100A16, TK2, MASP2, HTR1A, TMSB15A, ZC3HAV1L, DES, TLR4, PAEP, VCAM1, DEFB127, CCL4L2, ELAVL1, PI3, HRG, SEMG1, TLR2, MUC4, DAXX, SOD1, ITGAV, CCL19, UMODL1, REG3G, DEFB4A, LYZ, DEFB135, SEMG2, SLC40A1, DEFB136, TMSB10, S100A13, DCD, MSR1, PTGDS, BPIFB6, LCN1, CCL28, CCR3, IL2, CRP, CYBB, STAB2, WFIKKN1, OLR1, RBP1, CCL4, ANXA6, STING1, SLC11A1, NOX4, DEFB118, CCR5, PGLYRP1, TCF7L2, CXCL10, IL13, CCR10, APOM, HTN1, S100A6, PRDX2, ACTA1, RBP5, IFNB1, CELA1, MAPK3, CCL1, CXCL1, CCR4, SPAG11B, HAMP, OBP2B, COLEC10, PDGFRB, OASL, MBL2, S100A8, MMP9, S100B, APOBEC3G, DEFB129, CSRP1, CCL13, LTF, CCL22, IL1A, PDF, BECN1, CD40LG, NOD1, IL1B, NEDD4, DEFB105B, S100A9, IFNAR2, DEFB130A, DEFB131A, NLRX1, S100A2, IREB2, SRC, HGF, FASLG, MARCO, TFR2, BPIFA2, RSAD2, RNASE7, DUOX1, LMBR1, FABP5, DCK, ARG2, AEN, ROBO3, CST4, KLKB1, TINAGL1, CRABP1, F2R, TMPRSS6, TGFB1, PF4V1, PGLYRP3, CCR8, LCN9, FGR, PGLYRP4, CXCR1, STAT1, TLR7, IL22, SEPTIN7, DEFB126, BCL3, DEFB106B, LEP, DEFA4, IFNGR1, IRF1, LCN2, IRF5, DEFB125, CD14, CCL7, CCL25, CSK, TLR8, HFE, TAFA5, AQP9, EIF2AK2, NOS2, CCL3L1, DEFB113, CD4, SLC29A3, SP1, CCL27, PIK3CG, APOBEC3A, KNG1, GDF15, IL15, CXCL3, NOX3, CTSL, F2RL1, IDO1, ISG20, PPIA, IFNAR1, S100P, LBP, DEFB116, PGLYRP2, MMP12, IL17A, CAMP, CCL4L1, IKBKE, VIM, CXCR4, FABP3, DEFA1B, CXCL2, PENK, LALBA, IL4, CCL2, DEFA1, CETP, FGF2, TANK, ELN, DEFB123, ZC3HAV1, JAK2, RNASE3, ADIPOQ, FURIN, APOBEC3C, CCL17, TMSB15B, RBP2, EPPIN, IL27, PTGS2, DEFB103A, TYK2, ACKR4, PDYN, CCL14, MX2, LMBR1L, CRABP2, IFNL1, CCR1, IL7R, DEFB115, TNFSF4, TMSB4X, RBP4, TLR1, FABP6, BPIFB1, DLL4, RIGI, BPIFB4, CXCL14, MPO, HLA-B, RNASE2, BPIFB2, GNAI1, LCN6, PROC, CCR6, CTSG, DEFB104A, DEFB1, ANOS1, HDAC1, DEFB112, OAS1, CXCL9, S100A7, XCL1, UNC93B1, CXCL16, BPIFC, PGC, TAFA1, LCN10, CYLD, DEFB132, DEFB108B, MAP2K2, SOCS1, IFNLR1, TLR3, LANCL1, CCL11, HCK, MAPK1, GBP2, TRIM5, SOCS3, IL12B, CD86, GRN, DEFB106A, DEFB114, PLSCR1, ELANE, PF4, BACH2, BPHL, ADAR, DEFB104B

Column: 41598_2024_72918_MOESM2_ESM.xlsx-Table_S2-Unnamed_1
Genes (985): FCAR, CD200, FGF2, USP18, RAET1L, TFRC, TREX1, FMOD, NSD1, PRF1, HDAC4, ERN1, IRF9, SOX2, AOC3, PIM1, RAET1G, GPC2, FHIT, DKK1, SIGLEC9, TLR3, ROCK1, HOXA1, RGR, CCL20, PTPN11, CD163, MAP2K2, DDR1, TRPV1, RORC, CXCL5, PTGER4, CXCR2, SPATA19, SYVN1, YAP1, EPHA3, PDCD1LG2, VCX, CMTM6, CD5, LGALS1, CSPG4, CIRBP, WNT1, SPAG9, PLAU, XBP1, MAPK14, IL32, ILK, TPBG, TLR2, HLA-B, PDC, CTAG1B, PIK3CG, TGFBR3, RAP1A, ITGB2, JAK3, IL16, TNFSF13B, CXCL12, FABP1, ADORA2A, PBRM1, SSX2, FLT3LG, CX3CR1, FANCA, MYCN, B3GNT3, SHH, VIM, MAPK7, SERPINA3, CDR2L, GCNT1, CEACAM5, ASB4, NCOR1, CT45A1, IL1R2, PTCD2, TCL1A, NAMPT, MTOR, PORCN, NUMB, IRF2BP2, PRKCI, DNMT3B, TYR, CCN5, L1CAM, MAPK8, PLAUR, STAT6, HLA-DRB4, SERPINA1, MAPK3, IL3, TYRO3, HLA-DPA1, DEFB134, LAMP1, UBXN11, PRKACA, HMGN1, SERPINB9, EGFR, CD48, MCL1, P2RX7, CLEC2D, STIM1, ZEB1, ZBTB16, SCARB1, XIAP, FGF1, LILRA4, DNER, BSG, LCK, NCF1, IL10, CARD11, TACSTD2, C5AR1, KLRD1, IKBKB, RIT1, MPL, RB1CC1, GZMB, COL17A1, FCMR, JAK1, TBK1, CCR10, MAGEA3, SMAD4, DCLK1, IFIT3, FBXW7, PMEL, HBEGF, GPNMB, IL7R, IL12A, TAP2, CD80, KLK3, KITLG, ITK, ERBB2, CDKN1A, ARF1, VANGL1, ATF6, SOX6, TNFSF4, CD9, GPER1, LRRC32, PTGER2, IL5, DDIT3, CCR9, TDO2, PTPN2, PROS1, TUSC2, RAET1E, IL23A, RRAD, TYROBP, TRD, FCGR2A, TRG, KMT2A, STAT3, CSF2, DUSP1, TFAM, TEK, GDF15, MEX3B, GMDS, ULBP2, CXCL13, IFNA2, CASP6, C5, IL2RG, EEF1A2, PTGS1, LIF, VHL, NR3C2, CD81, ROS1, SELE, MICB, CSF1R, CD70, IL1RN, EZH2, ERAP1, FYN, TNFAIP3, KIF2C, CEBPD, DSE, FKBP5, PTAFR, IL13RA2, FCGR2C, KDM5D, E2F1, TAPBP, CD33, PILRB, SH3BP2, RAC1, FCGR2B, ASPH, KISS1R, IKZF1, S100A4, IDH1, CX3CL1, RET, SIGIRR, ENG, AFP, HMGB1, KLRC1, EPCAM, CTCFL, EPHA2, LRRC3B, ORAI1, TSLP, WT1, USP15, LGMN, IGFBP7, IL17A, HDAC5, CCR3, CTSD, FAP, BGN, DLL4, TMEM37, PTGES, UGCG, HDAC6, CCL4, TNF, KYNU, CDA, TP53INP1, DPPA2, CCL19, SH2D1A, PRH1, CA9, RARRES2, ITSN2, BACH2, PEBP1, IL10RA, TGFB2, LILRA3, HPSE, MAGEC2, CD55, FGL2, SART3, PTPRB, IL1A, TCF4, CFLAR, PLCG2, MSN, EGLN3, TNFRSF1A, KDR, HDAC9, FLT1, ITIH1, PTPRC, TNFSF9, PSCA, CCL1, CD22, ENO1, CALR, ALDH1A2, HIF1A, SALL2, SP1, RPS19, HDAC1, CD1A, PDE5A, ARG2, HMMR, SERPINB4, CREB1, RAG1, VCAM1, AGER, LILRA1, GADD45G, IL21, CD19, CD44, TGFB1, CCND1, CSF3, ALK, ALDH1A1, LTA, EPHA10, LTB4R, ID2, HPGD, EHMT2, ADIPOR2, BIK, VTCN1, RNASET2, BATF3, FOSL1, CRTAM, BTLA, KLRB1, AGTR1, EOMES, STAT4, PGR, COL18A1, IL3RA, S100A8, MUC1, PTGER1, KEAP1, IFNG, SELL, FN1, PPIB, VSIR, CCNB1, NOS2, MLH1, TRAF2, MAGEC1, HLA-DQA1, SMAD2, STUB1, MMP1, S1PR1, FOLR1, MR1, TET2, MDM2, SRSF10, TWF1, FUT4, POU2AF1, PLA2G2D, TNFRSF8, ITGAE, CD37, LEF1, PRKAA1, CCL7, CASP8, NRAS, DPP4, VENTX, CYP19A1, C3AR1, SOX9, MET, APOBEC3B, LEP, CARD8, CD58, NPC2, TGFBR2, NCR2, SEPTIN4, CCL3, PCSK1, PIK3CA, NTRK1, MN1, CD274, CD40, MAPK1, TFF2, IL34, IL1R1, SLC5A8, SERPINB3, MAGEH1, GCH1, IL2, CSF1, RHOA, KLRK1, MMP7, SOCS2, TNFRSF11B, GAST, EBAG9, STING1, MS4A1, MZB1, LILRB4, LRP1, IL2RA, PTPN1, ADAM17, NOTCH2, ITGA1, PAX1, LGALS3BP, TNFRSF14, PIK3CD, CD96, NCAM1, PDCD1, BCR, PSMB9, TIGIT, ITGAM, ALCAM, IRF8, IFNGR1, CREBBP, CCL18, HSPD1, PRC1, ZBTB46, TNC, SOX5, CD244, FYB1, IL7, WDR4, HSPA4, TSPY1, MST1R, FOXP3, ABL1, CDKN2A, CTSB, SMAD3, ASTL, TAP1, HCST, RPL23, CTLA4, ADAM10, TP53, GPX4, CCL27, SPHK2, AURKA, FCGRT, CCL2, HYOU1, ERAP2, TPTE, CD200R1, AR, VEGFA, KIR2DL2, MARCO, CD160, FSTL1, IL15, FASLG, CKS1B, BMI1, LILRB1, KRT7, PPP2R2D, HGF, PSMB8, VEGFC, NOC2L, MSR1, DIAPH1, KRAS, CXCL9, JAK2, SCRIB, DLL1, GSN, LAYN, IRF7, DKK2, TNFRSF4, CA2, NR4A2, CDK1, HDAC11, IL6R, POLE, TNFRSF1B, ITGAL, TNFRSF17, NTF3, PRAME, EED, HDAC3, NT5E, NFKB1, TXN, HLA-DPB1, ULBP1, CNOT8, CD34, TNFRSF9, MAP2K1, CCR1, TNFSF10, IL22, CD28, CD69, GLB1, MFGE8, KIR3DL1, CASP1, NFATC1, CGA, FGF9, ST14, RAF1, GRN, HMOX1, DKK3, CDH2, LCP1, THBD, IL6ST, NRP1, SOAT1, TLR1, RAG2, CCL13, MIF, CXCL17, TBX21, FCGR3A, CRK, EGR1, DNMT1, CD86, APLN, MUC16, BTK, BIRC2, ALOX15B, CYBB, SUZ12, IL13, ANXA5, CD2, ELF5, SKAP1, MLANA, NFATC2, PML, NGFR, S1PR4, CCR4, FSHR, FURIN, MCM7, BRAF, CD27, RIPK1, NFIL3, PSMB10, IFNAR1, HCAR1, UHRF1, VCX3A, SPARC, KIR2DS2, RAE1, SIRPA, ID3, CARD9, SHC1, SLC5A5, IL23R, PSMA1, STK11, MBD2, C3, MITF, CD276, SPON2, TIMD4, PPARG, IL2RB, CCL21, TNFRSF10B, CD46, TPP1, FXYD3, IRF1, IGF1R, MADCAM1, NOTCH1, BCL2, CTNNB1, CD3G, CD74, GFAP, MAP2K7, PLTP, PIK3CB, ID1, LDHA, GZMA, TGFBR1, PDGFC, TLR4, IGFBP2, S100A6, PIK3R5, ULBP3, CDC42, DEPDC1, LY6E, PRDM1, ARG1, RIGI, PITPNM3, THBS1, MIGA2, IRF2, CNTN2, ICOSLG, AHR, FOXO1, EGFL7, IL27RA, MMP8, IKZF2, SDCBP, CTSG, CD52, TNFSF14, CLEC12A, GPR68, RUNX1, S100A9, CD5L, ATP6V0A2, MMP13, KIR2DL3, NCR3LG1, CASP3, FPR2, CD300LF, CCR5, KLF4, STK31, TLR9, CXCL1, SNIP1, CD14, FABP4, BECN1, CXCR5, PDGFRA, CDH5, GJA1, PVR, PDLIM7, PTPN6, HLA-DRA, NLRC5, ISX, ISG15, KLRG1, BCL6, CD209, LGALS3, IL18, CXCR3, PIAS3, HLA-E, IGFBP1, INHBE, LY75, TYRP1, EYA3, CDK20, HLA-DRB1, RARA, AREG, IRF4, CLEC4E, IDO1, MMP9, ADIPOQ, NPM1, NXF2, PTK7, JUN, RGS1, CCL22, CBX8, UCP1, USE1, BCL11B, PTGES2, PTEN, CD68, FZD7, SELP, CD4, NOS1, TRPM4, MYD88, LYN, DCT, KIT, TM9SF1, ICAM1, TICAM2, IGH, CHI3L1, IFIH1, BAG6, LY6K, SPN, WFDC2, CBLB, CXCL11, HSP90AA1, CD226, CD83, ITGA4, NCR3, CD40LG, HSPB8, CCN2, SPRY2, ACAT1, TSC1, SYCP1, CXCL8, SUSD2, KMO, ATF4, CD59, FOLH1, LPAR5, CD1D, FTL, CDK4, CD1C, IL1B, CCL17, HRG, CIITA, WNT5A, HLA-G, SOCS3, RBPJ, CD247, ENTPD2, BIN1, TNFRSF18, PRKCQ, CXCL16, HDAC2, CCL11, PDPN, MSLN, ELAVL1, CEBPA, IL27, LAG3, CARMIL2, F11R, TXK, NANOG, TP53I11, IL6, CD38, IL9R, SOX10, APLNR, DGKA, MYC, SLAMF6, STAT5A, FCER2, FOXP1, KIF20A, TREM1, CLEC7A, GADD45B, POSTN, IFNA1, FAS, CCR7, STEAP1, TYMP, FLT3, MERTK, NCR1, IL9, POU5F1, BATF, TERT, IL33, SOCS1, PLAC1, MAF, GPC3, SPHK1, RELA, MMP12, SPI1, BCOR, TNFRSF6B, KRT17, IFNB1, HAVCR2, STAT1, CDK5, NOS3, SRP54, CD99, NDUFA13, CEBPB, PTGER3, CCR2, REL, CCL5, LIPA, EMP2, STAT2, CDX2, KDM6B, PYCARD, MUC5AC, TRAF6, EGF, CLEC4G, IL12B, IFI30, PROK2, UBE3A, BIRC3, TLR8, GPA33, HLA-C, ODC1, HLA-F, PSMB5, TLR6, PCNA, BRD4, IL11, AIRE, SEMA4D, ICAM2, KLHL27, ITGAX, TLR7, MMP3, TNFSF11, PTGS2, PRLR, FKBP4, PEG10, MICA, CXCL10, B2M, HSP90B1, SEMA3A, NFKB2, TM4SF5, HHLA2, CRP, BIRC5, CD3E, IL4, LTBR, SIGLEC1, PCK1, MMP2, IL15RA, VAMP3, ITGB3, TWIST1, FOXM1, SPP1, IFRD1, PARP1, LGALS9, TOP1, WNT2, SDC1, IL18BP, PPP3CA, CDK6, HOXC10, FCGR1A, ESR1, CD24, HLA-A, ATP2A3, ZAP70, RFX5, NLRP3, SETD1B, CYLD, IL4R, MSH2, ABCC3, NFKBIA, FOS, TLR5, AKT1, MRC1, GSK3B, CD8A, ENTPD1, FCRL5, CD47, BST2, RB1, SLC45A2, SQSTM1, TP63, S100A1, CEACAM1, PTX3, ICOS, CISH, IRF5, BCL2L1, DCN, IGF2R, ACP3, CCDC134, SYK, API5, ROR1, PECAM1, HSPA9, BAX, SELPLG, PLD1, TNFSF13, CCR8, SNAI1, CD63, CRY2, ADIPOR1, PTK2, SCGB2A1, CXCR4, CADM1, NFE2L2

Column: 41598_2024_72918_MOESM2_ESM.xlsx-Table_S3-Table_S3_List_of_genes_intersecting_DEGs_and_IARGs
Genes (330): TERT, APOBEC3A, CXCL2, ISG15, FGF9, RNASE7, TGFBR3, DNMT3B, CD200, PTGER4, FKBP5, PLAU, FOSL1, TSLP, PGC, DEFB126, MN1, TMSB15A, PRAME, TFRC, TNFRSF11B, NAMPT, SLC22A17, CD24, LY6K, ORM1, CKS1B, IRF5, THBS1, FXYD3, CD5, CA9, KLK3, FOS, EPHA10, SHH, STK31, HLA-G, TNFAIP3, FABP1, PCNA, VCX, DKK1, FABP7, CDX2, IDO1, EPHA3, WDR4, BPIFB1, USP18, EEF1A2, DKK2, DCN, IGFBP2, IRF9, SOCS2, IL34, TFF2, NFATC1, PTGDS, NR4A2, IRF7, ROCK1, HCAR1, CX3CR1, ITGB3, APOD, EZH2, TYMP, APOH, SOX10, FYN, PTGS2, CD19, CXCL12, RGS1, CD34, MYC, UCP1, DUSP1, ALOX15B, SPHK1, SOX9, CDK1, PROS1, AHNAK, EPCAM, MAGEA3, BIN1, DUOX2, MAGEC1, UHRF1, TCF4, CTSG, SELP, CDKN1A, PAEP, HDAC4, ACTA1, ELN, CCL20, CALR, AURKA, ANXA6, ERBB2, CXCL9, FZD7, PIM1, IL6R, DPPA2, ROS1, FOLR1, RAET1E, CXCR4, CD52, CD1C, EPHA2, CBX8, LBP, BIRC5, LIF, ROR1, KITLG, ARG2, DEPDC1, FSTL1, CASP6, CEBPA, TREM1, KISS1R, LCN12, TPM2, ABCC4, CARD9, IFIT3, ITK, IRF4, LRRC32, CDK5, S100A3, SLC5A5, IL6ST, PTGS1, CD55, PDLIM7, ACKR4, WNT2, IL32, MST1R, MAPT, TINAGL1, CD69, LCN15, SEMA3A, MITF, CXCL10, POU5F1, FGL2, APOBEC3B, PMEL, ALB, KIF2C, ENTPD2, RSAD2, AGTR1, C3, ACKR2, PCSK2, FOXM1, MCL1, ABL1, NR3C2, GPER1, CCL19, SPINK5, PROC, AR, FGF2, KCNH2, OAS1, CCL2, CSRP1, E2F1, CDKN2A, ZC3HAV1L, DEFB4A, MX1, BCL2, MMP9, CSF3, ULBP3, GNLY, RAP1A, CCL23, PDE5A, POSTN, ESR1, RNASE2, TAP1, CRY2, PLAC1, CEBPD, AREG, MMP1, MUC5AC, CCL18, MICB, PECAM1, DES, FCER2, IL16, KRT7, HBEGF, MAGEC2, CHI3L1, CD274, S100B, KLF4, CXCR1, XCL1, CXCL13, ARG1, PITPNM3, RBP7, CSPG4, TLR2, UGCG, CD40LG, A2M, NFIL3, AOC3, SPRY2, LY6E, FCGR3A, CSF2, S100A5, S1PR4, GSN, KIF20A, CST4, ITGA1, ASTL, COLEC12, IL1RN, TDO2, CXCL11, CA2, CCNB1, PRDM1, NTF3, ACAT1, GPC2, JUN, SOCS3, MASP1, ENTPD1, ID2, FCMR, TFR2, OLR1, UBXN11, MMP13, CXCR2, BST2, ODC1, SUSD2, MYCN, ZBTB16, CXCL5, FGA, TGFBR2, DCLK1, NCAM1, KDM6B, CCL21, MUC1, LRP1, MSLN, CLEC7A, TEK, IL6, VCX3A, JUND, BGN, SPP1, PTGER3, ULBP1, BPIFB2, SERPINA1, EGR1, CCR3, S1PR1, TAP2, GAST, FCGR1A, TAFA3, ZEB1, PTX3, PTK7, FANCA, S100A7A, HMMR, KLRB1, IL33, FAP, NFKBIZ, SERPIND1, PI15, VHL, POU2AF1, HSPB8, APLN, DNMT1, MUC16, HOXC10, CX3CL1, CCR4, ULBP2, GADD45B, KIT, NCR3, PILRB, SELE, PDGFRA, CHIT1, FABP6, PLA2G2A, NFATC2, HGF, C8G

Column: 41598_2024_72918_MOESM2_ESM.xlsx-Table_S4-Table_S4_Result_of_multivariate_Cox_regression
Genes (12): TFRC, RBP7, ENTPD2, AURKA, VHL, SUSD2, MST1R, PDGFRA, ID1, NTF3, CD274, MYC

Column: 41598_2024_72918_MOESM2_ESM.xlsx-Table_S7-Table_S7_Annotation_of_the_11_hub_genes; 41598_2024_72918_MOESM2_ESM.xlsx-Table_S7-Unnamed_6
Genes (11): AURKA, MST1R, SUSD2, MYC, ENTPD2, CD274, VHL, PDGFRA, NTF3, TFRC, RBP7

Column: 41598_2024_72918_MOESM2_ESM.xlsx-Table_S13-Table_S13_Expression_of_the_immune_checkpoint_genes_between_the_two_groups
Genes (67): CD40LG, HLA-DOB, HLA-C, HLA-DMB, PVR, KIR2DS4, CD47, CD28, HLA-DPB1, CD70, CD226, BTN3A1, CD80, CEACAM1, SIRPA, TNFSF14, CD276, TIGIT, TNFRSF14, CD209, LGALS9, BTLA, HLA-DQA1, HLA-F, BTN2A1, KIR2DL1, CD160, TDO2, HAVCR2, HLA-B, TNFRSF18, LAG3, HLA-A, KIR2DL3, TNFSF9, HLA-DMA, TNFRSF4, PDCD1LG2, KIR3DL3, KIR2DL4, TNFRSF9, CD96, HLA-DRB5, HLA-G, BTNL3, IDO1, CTLA4, CD40, CD274, ICOSLG, HLA-DPA1, BTNL9, CD86, ADORA2A, HLA-DQB1, CD27, HLA-DRB1, BTN2A2, KIR3DL2, TNFSF4, HLA-DRA, VTCN1, HLA-E, KIR3DL1, TNFSF18, ICOS, HLA-DOA
